Paper: PMC12737074
Source: Rummagene, which extracts columns of genes from supplementary tables. Genes are given as human symbols even where the study used another organism, and not in the table's order.

Column: toxics-13-01013.nxml-Table_2-Abbreviation
Genes (6): PC, SP1, SP2, SP3, SP4, SP5
